Paper: PMC12824659 (part 1 of 9)
Gene lists read by software from the paper's tables and supplementary files (Rummagene). Names were converted to human gene symbols, whatever the organism studied; row order is not kept.

Column: BLOOD_BLD-2024-027692-mmc1.pdf-2-Unnamed_0
Genes (14): TET2, TP53, FLT3, DNMT3A, SF3B1, SRSF2, NPM1, IDH1, KIT, WT1, NRAS, PHF6, IDH2, ZRSR2

Column: BLOOD_BLD-2024-027692-mmc1.pdf-3-Unnamed_0
Genes (13): EZH2, CSF3R, STAG2, EP300, PTPN11, RAD21, BCOR, KDM6A, ASXL1, SMC3, SMC1A, BCORL1, KRAS

Column: BLOOD_BLD-2024-027692-mmc1.pdf-5-Adverse
Genes (5): RUNX1, GATA2, IKZF1, CEBPA, ETV6

Column: BLOOD_BLD-2024-027692-mmc1.pdf-8-Unnamed_0
Genes (22): SF3B1, U2AF1, ASXL1, KIT, SRSF2, BCOR, PTPN11, ZRSR2, EZH2, PHF6, CSF3R, ETV6, IDH2, NPM1, IDH1, DNMT3A, TET2, NRAS, WT1, TP53, FLT3, KRAS

Column: BLOOD_BLD-2024-027692-mmc1.pdf-12-Factor
Genes (18): CSF3R, IDH1, EZH2, EP300, STAG2, RAD21, PTPN11, BCOR, SMC3, FLT3, SMC1A, KDM6A, IDH2, BCORL1, KRAS, KIT, ASXL1, NRAS

Column: BLOOD_BLD-2024-027692-mmc3.xlsx-sheet1-Dataset_S2_Differentially_expressed_proteins_in_representative_molecular_subtypes_of_AML
Genes (14): RUNX1, EZH2, ZRSR2, IDH2, SF3B1, ASXL1, BCOR, SRSF2, TP53, STAG2, U2AF1, CEBPA, NPM1, IDH1

Column: BLOOD_BLD-2024-027692-mmc5.xlsx-Sheet_1-Unnamed_1
Genes (33): SRSF2, NPM1, FLT3, SF3B1, IKZF1, GATA2, STAG2, IDH2, KIT, WT1, ETV6, PHF6, DNMT3A, EZH2, BCOR, CEBPA, TP53, SMC3, EP300, ZRSR2, SMC1A, ASXL1, CSF3R, NRAS, KDM6A, IDH1, BCORL1, PTPN11, U2AF1, TET2, RUNX1, RAD21, KRAS

Column: BLOOD_BLD-2024-027692-mmc9.xlsx-van_Galen_et_al-Dataset_S8_Hematopoietic_lineage-_and_immune-related_markers_used_in_this_study
Genes (24): GUCY1A1, ADGRG6, PHLDB2, GBP4, TPT1, RACK1, MSI2, NPR3, JUN, ANGPT1, MEIS1, CRHBP, PCDH9, EIF4A2, NRIP1, HLF, SPINK2, COMMD6, FAU, FOS, EEF1A1, MMRN1, EGR1, MSRB3

Column: BLOOD_BLD-2024-027692-mmc9.xlsx-van_Galen_et_al-Unnamed_1
Genes (30): CALR, CAT, SERPINB1, SLC2A5, EREG, CTSG, NCOA4, ELANE, CD38, CEACAM6, ERLIN1, TRH, PRSS57, CLEC11A, NT5C2, TSPOAP1, IGFBP2, PRTN3, C1QTNF4, NUCB2, MPO, SPARC, PCOLCE2, SUCNR1, VAT1, CST7, AZU1, PRRT4, TENT5A, CPA3

Column: BLOOD_BLD-2024-027692-mmc9.xlsx-van_Galen_et_al-Unnamed_2
Genes (30): CTSS, CSTA, COTL1, PLBD1, CD14, S100A8, MS4A6A, SAMSN1, FPR1, FCER1G, S100A12, TYROBP, LGALS1, FGL2, MEGF9, IFI30, PSAP, LYZ, S100A9, ITGB2, FCN1, THBS1, S100A6, SAMHD1, FTL, S100A10, CTSH, ANXA2, MNDA, VCAN

Column: BLOOD_BLD-2024-027692-mmc9.xlsx-van_Galen_et_al-Unnamed_3
Genes (28): RAB27B, SMIM24, CD34, SELENOP, ANGPT1, MMRN1, GCSAML, PTPRCAP, SPINK2, CEP70, TPM4, NRIP1, GUCY1A1, ADGRG6, SOCS2, DAPK1, PCNP, FLT3, MSI2, PDZRN4, TFPI, PIM1, MECOM, HOPX, EEF1A1, TPSD1, TPT1, SMYD3

Column: BLOOD_BLD-2024-027692-mmc9.xlsx-van_Galen_et_al-Unnamed_4
Genes (25): HSPB1, RUNX1T1, PRRT4, PLPPR3, CSF3R, AZU1, HNRNPDL, CLEC5A, IGFBP2, TSPOAP1, FBN2, NUCB2, POU4F1, CLEC11A, ELANE, CALR, CEBPE, FABP5, TRH, MPO, FGFR1, THSD7A, SERPINB1, CD38, PRTN3

Column: BLOOD_BLD-2024-027692-mmc9.xlsx-van_Galen_et_al-Unnamed_5
Genes (30): FCN1, FGL2, MCL1, AIF1, ANXA1, MS4A6A, S100A9, S100A8, LYZ, PSAP, S100A10, ANXA5, CD68, VIM, IFI30, ANXA2, SRGN, FCER1G, LYST, IRS2, VCAN, FTL, NCF2, CTSS, MNDA, TNFSF13B, LGALS3, TNFAIP2, CSTA, GRN

Column: BLOOD_BLD-2024-027692-mmc9.xlsx-van_Galen_et_al-Unnamed_6
Genes (28): CLNK, NRIP1, ZBTB20, HOPX, ST3GAL1, ABCB1, KMT2A, MEIS1, TPSD1, CALCRL, MEF2C, TMEM25, DST, GNG11, ABCA9, H1-0, NPTX2, EMP1, TSC22D1, SLC6A13, TPSB2, XIRP2, TMEM74, PDZRN4, CRHBP, GABRA4, RBPMS, TPT1

Column: BLOOD_BLD-2024-027692-mmc9.xlsx-van_Galen_et_al-Unnamed_7
Genes (26): SOX4, CDK6, EEF1A1, TPM4, MEST, MSI2, TFDP2, PSME1, EBPL, SELL, PARP1, SPINK2, EIF4B, ATP5MC2, EEF1B2, HSP90AB1, HINT1, NAP1L1, SPN, PEBP1, SMIM24, EEF1G, MACROH2A1, PCNP, TMEM70, DSE

Column: BLOOD_BLD-2024-027692-mmc9.xlsx-van_Galen_et_al-Unnamed_8
Genes (29): ZFR, ANKRD28, FUT4, SRGN, KBTBD11, RNASE3, ATP8B4, HSPA5, RNASE2, SESN3, CCL23, PIWIL4, TP53INP2, RETN, FAM107B, CSTA, MRPL33, PLD3, DEFB1, MS4A3, PRLR, LPL, SERPINB10, CLU, SLPI, EMB, CTSG, CD70, SLC44A1

Column: BLOOD_BLD-2024-027692-mmc9.xlsx-van_Galen_et_al-Unnamed_9
Genes (30): FCN1, AQP9, MS4A10, C5AR1, TNFAIP2, BCL2A1, MAFB, S100A9, SERPINA1, BCL6, THBS1, VNN2, SLC11A1, CTSS, NAMPT, S100A12, APOBEC3A, FPR1, S100A8, NFKBIA, VCAN, DUSP1, PLBD1, CD14, CEBPB, TLR4, PSAP, CYP1B1, LILRB3, CR1

Column: BLOOD_BLD-2024-027692-mmc9.xlsx-van_Galen_et_al-Unnamed_10
Genes (27): PKIB, HLA-DPB1, CRIP1, HLA-DPA1, MRC1, ITGB7, HLA-DQB1, SAMHD1, CPVL, CAP1, DBI, HLA-DRB1, CLEC10A, TMSB10, JAML, ALDH2, ACTB, HLA-DRB5, HLA-DQA2, HLA-DQB2, S100B, FCER1A, GPX1, CLEC4A, HLA-DQA1, HLA-DRA, CST3

Column: BLOOD_BLD-2024-027692-mmc9.xlsx-Penter_et_al-Dataset_S8_Hematopoietic_lineage-_and_immune-related_markers_used_in_this_study
Genes (5): HBB, ALAD, GATA1, CA1, HBA1

Column: BLOOD_BLD-2024-027692-mmc9.xlsx-Penter_et_al-Unnamed_1
Genes (5): NFE2, ZFPM1, FLI1, GATA2, PF4

Column: BLOOD_BLD-2024-027692-mmc9.xlsx-Rieckmann_et_al-Dataset_S8_Hematopoietic_lineage-_and_immune-related_markers_used_in_this_study
Genes (102): CCDC50, MT2A, RALGPS2, PRICKLE1, CORO2B, TNFRSF13C, IRF4, MIA, EBF1, NCF1, CD79A, TAF1C, HMGN2, CD40, CR2, MEF2C, POU2AF1, MARCKS, SET, CMTM7, AMY2A, HLA-DOB, CD74, NT5C3A, PKP1, HLA-A, HMGN4, TMA7, WDFY4, TDRD7, SP100, SERF2, TECPR2, GNG7, TSPAN31, TAGLN, CD72, HLA-B, FCGR2B, MRPL30, PTMA, AMY2B, FCRLA, YBX3, HMGN3, SLC35F6, DBNL, KMO, AMY1B, PLEKHG1, PAX5, RPL37, PALM2AKAP2, PPP1R14A, TSPAN13, ARGLU1, FCER2, CALD1, SFN, BLK, HMGN1, BLNK, BANK1, CLIC4, MZB1, CD19, BCL11A, DCD, ARHGEF18, AMY1A, GRB10, MAP2, ASS1, CD180, COBLL1, IGFBP2, OSBPL10, PDLIM1, TCL1A, BASP1, VPREB3, KDM4B, CD79B, CD22, MARCKSL1, COX17, CD37, PLEKHG4, MS4A1, CYB561A3, HLA-DOA, GATM, CRACD, RAB30, BTK, DAG1, SETSIP, ARHGAP24, SWAP70, LAMB1, STAP1, EBF3

Column: BLOOD_BLD-2024-027692-mmc9.xlsx-Rieckmann_et_al-Unnamed_1
Genes (90): PRKCQ, CA5B, PLCG1, NINJ2, CD3D, CD6, GPA33, CD27, THEM4, TIAM1, CARMIL2, CD3G, CD247, RRM1, LEF1, SPOCK2, BAG3, GIMAP4, IL7R, ZAP70, OCIAD2, LAT, ANK3, CAMK4, SIT1, CD2, LMNA, SH2D1A, LCK, FOXP3, TRAT1, ITGA6, LIME1, INPP4B, GIMAP7, GRAP, H2AJ, NMRK1, BIN1, CD4, EPHX2, RCAN3, THEMIS, C4BPB, BCL11B, ZC3H12D, DENND2D, DPP4, SLFN5, OPTN, GPRIN3, GIMAP1, CD5, METTL18, PLCL1, GPR183, FOXO1, CD28, PI16, TCF7, SH3KBP1, RGCC, UBASH3A, PGM2L1, SELENOM, LIMA1, TCAF2, DGKB, PYHIN1, DOCK9, LY9, CD3E, SKAP1, SLAMF1, GIMAP5, FAS, GATA3, ABLIM1, NMT2, EEIG1, SYNE2, GRAP2, HPCAL4, DGKA, SIRPG, ENO2, CRIP2, PLCD1, TESPA1, PTPRCAP

Column: BLOOD_BLD-2024-027692-mmc9.xlsx-Rieckmann_et_al-Unnamed_2
Genes (94): SCML4, GIMAP1, PRAF2, ENPP4, PRKCQ, TRAT1, GIMAP7, CTSW, GRAP2, RASSF1, EOMES, CAMK4, ZBTB44, NT5E, TBX21, S100B, PTPRCAP, GZMK, BCL11B, PITPNC1, GZMM, IL7R, SH2D2A, GIMAP4, GZMA, PYHIN1, SH3KBP1, LBH, CD3G, THEMIS, KCNA2, YBX3, LIME1, IGSF8, SH2D1A, PLEKHA1, MVB12B, IDS, GNAO1, GBP5, CD8A, CD3D, LIMA1, CAST, KLRG1, MLLT6, RPS4Y1, NAGLU, CD3E, DDX3Y, DBN1, OASL, PLCG1, PGGHG, TUBB2A, ZAP70, GZMH, DNAJA3, FAM169A, SKAP1, PTPN4, KLRK1, CD7, UBASH3A, SGSH, GIMAP5, CLIC3, PRF1, CD8B, ECHDC2, SSBP3, BCL9L, CD5, XRCC3, ABCB1, NCALD, CST7, TUBE1, PTRH1, CBLB, STAT4, THEM4, CARNS1, CCL5, KCNA3, CCDC102A, KIF21A, BTN3A3, CD6, UBOX5, CD247, LCK, SLC25A4, SLFN5

Column: BLOOD_BLD-2024-027692-mmc9.xlsx-Rieckmann_et_al-Unnamed_3
Genes (98): MYOF, CBFA2T3, HLA-DMA, ARHGAP5, HLA-DMB, CLCN5, GNA15, RASA4B, JAML, FSCN1, LILRB4, MAP1LC3B2, PRKAR2B, PON2, LILRA4, ASPH, IRF4, CTNNA1, CLIC2, CTNND1, HLA-DRA, PLXNB2, CYBB, HLA-DPB1, TIFAB, RAB34, CRYBG3, PPP1R14A, FAAH, MAP1LC3B, PTPRE, ALDH7A1, FCGRT, PALD1, PLD4, LRRK1, FCHSD2, CD68, RNASE6, CYFIP1, TRAF4, HLA-DQB1, RIPOR1, KDELR2, PFKFB2, HIP1, SHTN1, KCTD12, MPEG1, TUBB6, CDK1, DHTKD1, ZNRF2, TLR7, SLFN11, PTK7, HLA-DRB1, RASA4, IRF8, KYNU, SLC38A9, CD207, PACC1, HLA-DQA1, LGMN, IRF5, RBM47, CCDC50, HLA-DRB3, SNCA, CD36, PLCB3, FEZ2, CLEC4C, BCL11A, MAP1A, STMN2, GABARAPL2, SCML2, TNS3, DAB2, TRIP10, ERN1, ST14, BLNK, FGD2, MYO1E, WDFY4, EIF2AK4, CYP51A1, DOCK1, ALDH2, CD1C, CCDC88A, RUFY3, ACY3, SRGAP2, CYP2S1

Column: BLOOD_BLD-2024-027692-mmc9.xlsx-Rieckmann_et_al-Unnamed_4
Genes (98): DOCK5, S100A9, BPI, ANPEP, S100P, CRISP3, HK3, IMPA2, OLFM4, PADI2, CDA, MPO, NCF2, ACOT11, APCS, CFD, PTGDR2, GRN, TMEM154, RAP1B, CHI3L1, ADGRE2, MMP9, CCR3, RAB32, TCN1, RNASE2, LPCAT2, ALDH3B1, PYGL, PRTN3, DAPK2, DOK3, RAB3D, MMP25, ENO1, PGLYRP1, SERPINB10, LCN2, RNASE3, PRSS57, DDAH1, RETN, ALOX5, PLAUR, TTYH3, PTX3, SLC27A2, SIRPA, LTF, AKAP12, ALOX15, RAB44, CEACAM1, VNN2, ARSB, CD63, EPX, LTC4S, TMEM63B, PPM1H, CR1, ANXA3, NCF1, FES, ADGRE3, CAMP, TUBA8, CYP4F3, AZU1, ADAM8, STX3, MNDA, ADGRG3, MMP8, DEFA3, CTSG, CLC, GSN, CD177, GNB2, ELANE, OXER1, ITGAM, PRG2, NCF4, CREG1, S100A8, FTL, MINDY1, DPEP2, PLD1, BASP1, CD200R1, HK2, PADI4, LTB4R, CEACAM8

Column: BLOOD_BLD-2024-027692-mmc9.xlsx-Rieckmann_et_al-Unnamed_5
Genes (100): NAIP, LDHD, GNB2, RBP7, PADI4, FCGRT, PRAM1, AK4, ALDH2, SULT1A1, FCGR1A, PRTN3, MPO, NLRC4, RAB44, CPVL, DYSF, SIRPB2, CDA, LILRA6, BST1, CD14, NPL, AIF1, TUBB1, FCN1, HNMT, CYBB, F13A1, CYFIP1, MNDA, LRP1, PLXNC1, RPL11, LST1, AZU1, APOBEC3A, ANPEP, ITGAX, RBM47, DMXL2, MEFV, LRRC25, CDC6, EPHX1, MGST1, IRAK3, SERPINB10, STAB1, CD93, PYGL, CD36, TNFAIP2, SHTN1, BCL6, SORT1, ELANE, SIGLEC9, CSTA, CD68, PLBD1, LILRB2, ITGA2B, ALDH3B1, HK3, CD180, CARD9, HMOX1, KCTD12, ARHGEF10L, ITGB3, TLR2, TLR6, TLR1, SMCR8, SLC11A1, PLOD1, ALDH1A1, MYOF, TLR8, EPX, LPCAT2, SLC27A3, SERPINB2, PADI2, CYP27A1, PLXNB2, CES1, MRPL33, LRRK2, FGL2, KYNU, LILRA5, CTSG, S100A9, S100A8, SULT1A3, NCF2, CEBPB, SULT1A4

Column: BLOOD_BLD-2024-027692-mmc9.xlsx-Rieckmann_et_al-Unnamed_6
Genes (97): NCALD, CST7, ENPP4, TMIGD2, IDS, AKTIP, HAVCR2, GZMM, RRAS2, ZFPM1, ADGRG5, AOAH, DIP2A, NCR3, ENPP1, LRG1, CTSW, CD160, OGN, AKR1C3, RHOC, OSBPL5, PON2, KLRK1, NAGLU, LAT2, FCGR3B, ABCB1, ZMAT4, DGKQ, SARDH, MIA, NEIL1, TNFRSF18, LIMK1, PITPNM2, SYTL2, EOMES, ADGRG1, CLIC3, CTBP2, S100B, GOLGA8R, CD244, UTRN, GNLY, PRF1, PTPN4, KLRC1, TPST2, INS-IGF2, HOPX, KLRB1, HDGFL3, SH2D1B, ACSL6, KLRD1, SIGLEC7, TXK, NCR1, RASSF1, NAA40, GZMA, INS, ITGAX, PGGHG, CD7, TBX21, HLA-C, MATK, RGS3, GZMH, CXXC5, FCER1G, CD38, RASSF4, AFM, IL18R1, PWWP2B, KIR3DL1, FCGR3A, GSN, CTSF, CD300A, TGFBR3, GZMB, IL2RB, PTPN12, MTMR2, MAFF, NCAM1, TYROBP, ABHD17A, MCTP2, AKAP5, GZMK, ITGAM

Column: BLOOD_BLD-2024-027692-mmc9.xlsx-Zhang_et_al-Dataset_S8_Hematopoietic_lineage-_and_immune-related_markers_used_in_this_study
Genes (93): SPTLC3, IDNK, IDS, MSRB3, CBX2, ELMO1, NKAIN2, IFIT2, BEX2, KRT18, NAP1L3, EIF4A2, MYCT1, SLC35D2, HTR1F, MBOAT7, GSTM2, PREX2, HSD17B14, MAPRE3, TMEM163, ACOT11, ALDH1A1, AVP, RBPMS, N4BP2L2, HOPX, USP51, BEX5, SLC1A6, CLDN15, IFIT3, LDOC1, PCDH17, H2AC18, SYT1, TMEM150A, HLF, BEX1, PHF20, MPDZ, ACSM3, ALG13, PRXL2C, KRT8, CD109, CABLES1, CRHBP, CLIC2, MEIS1, ARMCX1, HOXB3, IL18, CALN1, NPDC1, TCEAL2, ZSCAN18, HOXB2, DLK1, GUCY1A1, NPR3, ANKRD28, EMCN, PCLO, OXT, UCHL1, BST2, HOXB4, PHTF1, SYPL1, INPP4B, LAG3, RBM11, LIMCH1, GIMAP2, LETMD1, CPED1, PMAIP1, EID1, MLLT3, FAM169A, BSPRY, PCDH9, ROBO3, CTSF, SKAP1, PARP11, MECOM, CLN5, PHLDB2, ARL14EP, RASSF6, CHRM3

Column: BLOOD_BLD-2024-027692-mmc9.xlsx-Zhang_et_al-Unnamed_1
Genes (76): PCBD1, DLK1, HLF, BST2, CCDC171, TMEM163, ICAM3, HSD17B14, BEX1, ALDH1A1, KRT18, CHRM3, DAPK1, LDOC1, PROM1, IDS, NKAIN2, GUCY1A1, CLDN15, HTR1F, HOPX, AVP, LDAF1, CRHBP, SLC35D2, ACOT11, KRT8, PREX2, HOXB3, OXT, UCHL1, FHL3, CLN5, RASSF6, LETMD1, ZFAND1, ARL14EP, NPDC1, PCDH17, MYCT1, HOXB4, BEX2, GSTM2, IDNK, TCEAL2, ZSCAN18, MSRB3, CRYGD, NAP1L3, USP51, IL18, PANX2, CALN1, SLC1A6, MECOM, CABLES1, BEX5, N4BP2L2, MBOAT7, HOXA6, ARMCX1, PCDH9, NPR3, PHLDB2, HOXB2, EMCN, PCLO, NBL1, SYPL1, RBM11, SPINK2, BSPRY, MLLT3, RBPMS, CTSF, ROBO3

Column: BLOOD_BLD-2024-027692-mmc9.xlsx-Zhang_et_al-Unnamed_2
Genes (86): TAOK3, ZNF621, CALN1, ST8SIA6, HTR1F, ZBTB8A, BEX5, MBOAT7, GUCY1A1, PARP11, LDAF1, ARMCX1, TNRC18, NPDC1, FAM117A, HOPX, ZSCAN18, NPR3, IL18, TMEM163, BEX2, CABLES1, DDX17, ZNF521, CTSF, CD34, ZNF277, ZNF121, CCDC171, CRHBP, MYCT1, CSTF2T, CHRM3, ZNF33A, GSTM2, TAF1D, MECOM, ERG, ABCB1, HOXA6, ELMO1, TEC, HSD17B11, SERAC1, KRT18, HOXB3, KRT8, ZKSCAN1, BEX1, CLDN15, ACOT11, DENND11, FAM219B, NKAIN2, PCDH9, NRIP1, BSPRY, TRIM73, PROM1, LAPTM4B, RBPMS, GCNT2, HOXB4, NAP1L3, ZNF880, HLF, SYPL1, AVP, USP51, TARBP1, MEIS1, INPP4B, MSRB3, SLC1A6, STARD9, ZBED3, DAPK1, ZBTB20, MLLT3, SPINK2, LDOC1, HOXB2, JAK3, ZNF816, TCAIM, EGFL7

Column: BLOOD_BLD-2024-027692-mmc9.xlsx-Zhang_et_al-Unnamed_3
Genes (44): HOXA6, ZNF816, CRYGD, NAP1L3, FAM219B, AVP, ROBO3, SPINK2, GNA15, BSPRY, CD34, KRT18, EGFL7, NKAIN2, PROM1, TRIM73, BEX2, HOXB2, KRT8, SERAC1, BEX5, ICAM3, IL18, CHRM3, HOXB4, LAPTM4B, ZBED3, CALN1, ARMCX1, ZBTB8A, CRHBP, NPR3, RBPMS, HTR1F, HOPX, ZNF793, TAOK3, CLDN15, MBOAT7, PRSS1, PANX2, NPDC1, BEX1, MSRB3

Column: BLOOD_BLD-2024-027692-mmc9.xlsx-Zhang_et_al-Unnamed_4
Genes (61): ZNF121, ZNF521, BEX2, ITGA4, SERAC1, FREM1, CHST11, ARHGEF6, DPPA4, CALN1, IGSF10, ELMO1, ST8SIA6, DEPTOR, CRYGD, ZBTB8A, NPR3, PHTF1, HTR1F, ATP6V0A2, ZNF33A, TESPA1, ORAI2, ITPRID2, CHRM3, MYCT1, LYL1, LIG3, HSD17B11, RAB37, SVOPL, TAF1D, TAOK3, ZBTB20, ZSCAN18, TRIM73, ZBTB16, ZNF555, PHACTR4, FAM117A, CCDC171, ERG, ZNF385D, CABLES1, DNAJC18, E2F3, TEC, DAPK1, CCND2, ATP2C1, RNF10, NAP1L3, CRHBP, EMID1, SLC45A3, LYSMD2, RPS6KC1, LDAF1, CPPED1, HPGDS, MED12L

Column: BLOOD_BLD-2024-027692-mmc9.xlsx-Zhang_et_al-Unnamed_5
Genes (19): UCHL1, MAPK12, PROM1, CD34, GMPR2, EGFL7, NAALADL1, TAOK3, CLDN10, ZBTB8A, CALN1, SPINK2, CRYGD, NPDC1, KRT18, SPNS2, C1QTNF4, MATK, MBOAT7

Column: BLOOD_BLD-2024-027692-mmc9.xlsx-Zhang_et_al-Unnamed_6
Genes (37): MAPK12, SPINK2, FAM161A, MBOAT7, HOPX, NPDC1, KRT18, ACOT11, HTR1F, ROBO3, ZBTB8A, LAPTM4B, ZNF726, MSRB3, ZSCAN18, HOXB3, CCDC171, STARD9, NPR3, CALN1, CHRM3, PROM1, TARBP1, NAP1L3, BEX1, CD34, AVP, HOXB4, ZNF521, PRSS1, TAOK3, TRIM73, UCHL1, MYO5C, MECOM, BSPRY, BEX2

Column: BLOOD_BLD-2024-027692-mmc9.xlsx-Zhang_et_al-Unnamed_7
Genes (28): HOXA9, CDT1, ALDH7A1, TTF2, RAD51AP1, JAK3, CLDN10, LIG1, PHGDH, DDB2, MFGE8, FOXM1, HAUS5, TMEM106C, CCP110, SPINK2, SPNS2, WDR54, CDCA5, PROM1, NPDC1, DOCK1, FANCD2, CD34, FAM111A, POLD3, C1QTNF4, MYO5C

Column: BLOOD_BLD-2024-027692-mmc9.xlsx-Zhang_et_al-Unnamed_8
Genes (24): EPHB6, SPINK2, NEGR1, SPNS3, PDE7A, FLT3, PROM1, DOCK1, C1QTNF4, ADA, NREP, NUDT8, TARBP1, NOTCH1, ZNF793, S100Z, SDK2, MAP1A, DNTT, CD34, HOPX, NPDC1, TMIGD2, LRRC26

Column: BLOOD_BLD-2024-027692-mmc9.xlsx-Zhang_et_al-Unnamed_9
Genes (73): DVL2, ASMTL, CBX1, PRIM1, LIG1, ZNF385D, CHAF1B, DNA2, CENPM, MED12L, HAUS5, HIRIP3, PSMC3IP, SMYD3, MNS1, MIS12, DCTPP1, YARS1, FEN1, TK1, ST8SIA6, FREM1, GINS4, HS2ST1, DEPTOR, CENPK, RAD51AP1, CRABP1, ACYP1, CKB, SLC27A2, ISYNA1, CDC45, CPAP, EMID1, IPO9, CHEK2, RFWD3, FANCD2, MCM10, RFC2, HPGDS, CTNNBL1, ZBTB16, GAMT, ITGB3BP, TMEM97, CDT1, FANCG, SVOPL, RAC3, TYMS, MDC1, FADS1, FAM111A, CDK2, TMSB15A, MFGE8, ZNF521, KIF15, TESPA1, TMSB15B, ASF1B, TMEM106C, CDCA5, STXBP5, DSCC1, ORC6, STXBP6, XRCC2, DTL, SASS6, ACAT2

Column: BLOOD_BLD-2024-027692-mmc9.xlsx-Zhang_et_al-Unnamed_10
Genes (89): CTNNBL1, HTR1F, PHACTR4, ARL15, MYCT1, FADS1, EMID1, LEPROT, PKIG, NT5C3A, DPY19L1, RNF24, CYTL1, FREM1, MICAL2, PRKCQ, NPR3, RNF130, RSBN1, ORAI2, STAT5A, NLK, CPPED1, ZNF521, PACC1, ZNF385D, STXBP6, FCER1A, PLXNC1, FBXW9, LRRFIP2, ING4, TAFA2, RAB37, ATP6V0A2, FLI1, POLR3D, CCNG1, CD84, E2F3, PRKACB, SERAC1, ST6GAL2, LYL1, TTC5, MSANTD4, ABCC5, MED12L, GPSM2, SH3BGRL, TESPA1, MEIS1, ZDHHC2, ZNF555, CNST, HOXB2, HPGDS, IGSF10, CCNB1IP1, PSTPIP2, PHTF1, ZNF792, ZBTB16, SLC40A1, IL1B, LAPTM4B, DTD1, ABCC4, GALNT1, MECOM, TEC, ATP6V0A1, LDAF1, ZNF277, BMP2K, STXBP5, GNAI1, MTHFD2L, PBX1, GATA2, ST8SIA6, PLXDC2, PDZD8, MPP1, SVOPL, DEPTOR, STAT5B, STON2, SERPINB1

Column: BLOOD_BLD-2024-027692-mmc9.xlsx-Zhang_et_al-Unnamed_11
Genes (314): ARHGAP15, GBGT1, CKAP5, MICAL2, STXBP6, RFX7, ARL6IP1, GLE1, CDC20, KIF14, FADS2, AAAS, MED24, CASP6, RPUSD3, STON2, TPX2, DCTN1, ECSIT, DEPDC1B, SNX1, SLC27A5, MRPS10, TOP2A, CTNNBL1, PIF1, MDC1, STXBP5, UTP14A, PTTG1, MCCC2, SPDL1, CKS1B, PRMT5, TANC2, NEDD4, AKR1C3, INO80C, TBL3, ZMAT5, NCAPH, KNSTRN, RPP38, ZNF555, INCENP, AIFM1, IL1B, GCDH, FAM216A, KIAA0586, LDB1, SCAP, CTPS2, UBA5, TTK, RCCD1, LAS1L, CEP41, MRPL16, CIAPIN1, SORD, RTCB, KIF20B, MUS81, TTF2, BTBD2, GPN1, MPST, METTL5, PRKACB, CLPX, MNS1, CCNA2, PLXNC1, CKAP2, KIF15, ZNF385D, LYL1, PELP1, CBLL1, NBAS, GLOD4, DDX10, RNF24, DLGAP5, FAM124B, PTGES2, RUVBL2, TRPV2, TARS2, CDCA3, CENPF, ABCC4, CDKN3, PPP1R8, MYH10, CBX1, DYNC1I2, KIF11, HP1BP3, FXN, PRKCQ, NT5C, DEPTOR, RANGAP1, KPNA2, AHCYL1, APOBEC3B, NCAPD2, ASPM, DPF2, PCYT2, GTPBP6, CEP70, PHF7, ZNF850, YARS1, CDCA8, CENPE, SERPINE2, SRBD1, RRP9, HMMR, ITPR2, MED16, ANP32E, STXBP3, OIP5, PTGR3, CPAP, CAD, ARHGEF39, NEDD4L, CDK7, CKS2, PLK1, BUB3, STAT5A, PARPBP, CENPT, CUTC, PCYT1B, ZNF492, ANAPC7, FRA10AC1, TNPO3, RACGAP1, KIF20A, PDZD8, IFT74, TRIB2, CDC42BPA, CNRIP1, BMS1, FNTA, CMSS1, SUPT20H, CDC23, SACK1D, PIR, ZNF146, SPTBN2, DKC1, HACL2, ANKRD27, PKP4, CXADR, NEK2, MRPS35, TROAP, IPO4, TPRKB, HDAC7, ATP11C, PLGRKT, DNMT3B, NDUFS2, SPC25, GSE1, SLC27A2, ISOC2, CCDC112, TUBA1C, MRPL43, TAB1, HNRNPLL, NUF2, MRPL48, CKAP2L, PHF6, CMBL, CHEK2, POLR1F, PSMD10, DCAF6, ANKMY2, SUV39H2, PRR11, THOC2, IARS1, QTGAL, MTFR2, CNNM2, PEMT, TDP1, IBTK, KIF2C, TRAPPC3, TIPE1, GALNT10, EXOSC8, ICAM4, RASSF1, TP53, ESYT1, RSRC1, DEPDC1, POC1A, BUB1, ASH2L, SPAG5, BIRC5, CCAR1, NUP107, CDK5RAP3, ERAL1, AURKB, CENPA, RYR3, GPSM2, RUVBL1, APOBEC3C, SURF6, ANAPC1, NOB1, EMC9, PARN, SCLT1, ACSM3, EPSTI1, KIF4A, DCAF15, PRELID2, UBE2C, MLST8, PEF1, UPF3B, MAP7, CCNB2, PDCD11, MAD2L1, TTLL12, GOT1, WEE1, EMID1, PLA2G6, LYRM7, SASS6, AURKA, VPS37B, ARHGAP19, NUSAP1, TIPRL, DCAF7, EEFSEC, ANAPC13, TRAIP, STAT5B, CDC25B, UPF3A, CCNG1, KIF13A, CHD4, AGL, CDK5RAP2, ADSS2, CASP3, BORA, VPS72, THG1L, TFR2, CD82, RNF26, KIF22, NME7, NTHL1, RRP1, PKIG, PHACTR4, CALM2, CCNB1, PRC1, ARHGAP22, LIX1L, KIFC1, CCDC86, HMGB3, ARMC6, CWC27, FSCN1, NMI, TTC1, MPLKIP, KDM1A, CIT, KAT5, VPS28, NUP98, THOC6, CDCA2, ERCC6L, MED12, MTIF2, RAD50

Column: BLOOD_BLD-2024-027692-mmc9.xlsx-Zhang_et_al-Unnamed_12
Genes (10): PDZD8, PLA2G6, TMEM181, STAT5A, LDB1, IL1B, HDAC7, CTNNBL1, RYR3, SLC27A2

Column: BLOOD_BLD-2024-027692-mmc9.xlsx-Zhang_et_al-Unnamed_13
Genes (109): EMID1, CYTL1, CASP6, ING4, LRBA, CNRIP1, RAB37, RBM41, PHTF1, RASSF1, STXBP6, CASP3, FAM124B, GPSM2, PHACTR4, HSPG2, NUP98, RYR3, REC8, CMBL, CTNNBL1, IBTK, YARS1, CCDC112, TRIB2, SPTBN2, BTK, SEMA3C, ZNF521, TMOD1, DDI2, DEPTOR, NECAB1, SLC35D2, ST8SIA6, ZDHHC2, FNTA, STAT5A, FSCN1, KDM5B, NMI, CCNG1, ARHGAP22, METAP1D, PDZD8, PHF6, ABCC5, SLC40A1, RNF169, MBOAT1, KIT, STXBP5, CRBN, SLC14A1, LDB1, PDE6G, RNF24, ZNF385D, PCYT2, YBEY, UBN2, MICAL2, ARHGAP15, ZNF555, LRATD2, P2RY1, SLC39A8, TMEM181, HDAC7, PCYT1B, SGPP1, PLXNC1, RFX7, STON2, MPST, GSE1, ICAM4, CD82, ICA1, SMIM8, ARL2BP, ABCC4, TANC2, MEX3B, NEDD4, MAP7, DHRS11, TTC5, NT5C, SORD, MLLT3, MYCT1, P2RX5, HNRNPLL, EPSTI1, ANKRD27, FAM8A1, SLC25A38, STAT5B, PLA2G6, KIF13A, ATF7IP2, PKIG, PRKACB, ACSM3, SERPINE2, IL1B, CD40LG, CRYM

Column: BLOOD_BLD-2024-027692-mmc9.xlsx-Zhang_et_al-Unnamed_14
Genes (158): PHF6, RYR3, EPSTI1, REC8, BPHL, AGL, ATIC, ASNSD1, PGAP2, APOC1, TMEM14C, UPF3A, EXOSC5, SMIM10, P2RX5, EPS15L1, SPTBN2, CRBN, MEX3B, RAB11A, MAP7, SLC39A4, STON2, RMDN2, TRIB2, TMOD1, PNMT, SLC39A8, IBTK, EMID1, CMBL, PKIG, EAPP, ALDH6A1, NEDD4L, PIR, CYTL1, CD40LG, MICAL2, CXADR, FNTA, ATF7IP2, SEC31A, ELOVL6, DLD, PDZD8, METAP1D, KDM1A, RAB9A, DDI2, SGPP1, SERPINE2, MACROD1, SLC25A38, THOC2, ARHGAP22, GBGT1, NECAB1, RABEPK, ICA1, PCYT1B, MPC2, KIF13A, NFIA, MARCKSL1, GSE1, PEX2, FXN, GLRX3, ZNF555, CNRIP1, NT5C, CTNNBL1, NBAS, MRPS35, PSTK, KIT, PSMG4, SKIC3, IL1B, MBOAT1, PNPLA4, GSTT1, DHRS11, DNAH14, ANKRD27, PLA2G6, ESYT1, GALNT10, IDE, FAM216A, RNF169, AMT, CASP6, ZNF512, NTHL1, NEDD4, ACSM3, ORC4, RILP, NADK2, ICAM4, BCKDHB, SMIM8, CCDC112, CCNG1, CASP3, SURF6, CDC42BPA, MLLT3, LDB1, YARS1, PHTF1, CUTC, SLC27A2, LCA5, SORD, STK32C, NMI, GUF1, FAM124B, KDM5B, MPST, YBEY, PLXNC1, STAT5A, PNPO, PRKACB, AKR1C1, MTIF2, RPP40, FSCN1, PHACTR4, HDAC7, ZNF385D, NUP98, NDUFAF2, HLTF, ACOT13, SLC40A1, PCTP, CWC27, MCCC2, CLPX, TANC2, PCYT2, RASSF1, TFR2, PIGH, ANK1, LRBA, ALDH1A1, BTK, LTBP4, DECR1, SUPT20H, RAD50, STRADB

Column: BLOOD_BLD-2024-027692-mmc9.xlsx-Zhang_et_al-Unnamed_15
Genes (129): RRP9, PNPO, SERPINE2, CCHCR1, MRPL52, CNRIP1, CISD3, TMEM161A, FSCN1, PAFAH1B3, PSMG4, GLOD4, REC8, CMBL, IFRD2, SORD, PNPLA4, MCCC2, MCM5, FAM124B, MAP7, APOC1, MRPS26, DHRS11, TFR2, POLR2F, HAGHL, MCM3, MRPS2, PNMT, BCAT2, NT5C, DNPH1, RPA2, PCYT2, SLC27A5, AFMID, GBGT1, PYCR1, TMEM141, NDUFB6, COCH, QTRT1, POLD1, NDUFAF2, CCDC112, CMSS1, SIGMAR1, RABEPK, TELO2, MPST, RPL39L, BCS1L, EPCAM, MARCKSL1, STK25, FAHD2B, THEM6, RFC2, NTHL1, HSD3B7, ECH1, PODXL2, MRPL1, CTNNBL1, NMI, FLYWCH2, ISYNA1, ICAM4, CENPV, PGAP2, GAMT, ASL, HDAC7, MTHFD1, UNG, DCTPP1, ISOC2, GSS, DGCR6L, ARHGAP22, TMEM14C, HSPBP1, TRMT2A, MACROD1, GLRX3, HSD17B8, SLC19A1, NMRAL1, CYTL1, EMID1, MRPS25, ATIC, EXOSC5, PTGES2, CDK4, CD40LG, GTF2A2, SMIM10, PLA2G6, COQ9, GCAT, ESYT1, RPP40, LTBP4, SHARPIN, MPC2, CDC45, ACOT13, ATAD3A, FXN, ELOVL6, RPUSD3, UROD, CD320, PHF6, FKBP4, SPTBN2, AMT, ACD, PXMP2, METTL21A, ACADM, SLC27A2, PSTK, CHST13, SLC39A4, LCA5, GCSH

Column: BLOOD_BLD-2024-027692-mmc9.xlsx-Zhang_et_al-Unnamed_16
Genes (398): SLC30A9, PDHB, CYTL1, PRKAB1, PLA2G6, ATIC, UCHL5, NDUFS2, DENND10, ELAC2, SLC39A4, PPID, CISD2, ANKRD27, GTF2F2, MRPL27, PLRG1, KIT, ERAL1, CASP3, ATP11C, IBTK, RAD50, CD40LG, PLIN2, STON2, MPC2, IFRD2, NADK2, PCCB, EPSTI1, MRRF, TMEM14A, MRPS26, PPT2, AMT, MGST2, ZC3H14, FAM216A, AHCYL1, ASNSD1, ALDH1A1, HSD3B7, IMMT, HSPBP1, MBOAT1, THYN1, COA4, MRPL24, EBNA1BP2, ST6GALNAC1, CCDC90B, DAP3, MACROD1, MECR, RMDN1, GPATCH4, APOBEC3C, SURF6, NECAP2, UBAP2L, NOP58, CD320, IVD, PRMT5, CDK7, NTHL1, MRPS15, THAP4, FAHD1, HMGCL, LTBP4, CASP6, VKORC1L1, IP6K2, DLD, TRIB2, ISOC2, SLC39A8, BLVRA, KIF13A, MRPS18A, MPST, MDN1, FNTA, PDCD11, SPTBN2, PEX2, CCT5, IMP4, PMPCA, MARCKSL1, FKBP4, DNPH1, DKC1, TTC32, FXN, KDM1A, ANK1, FAM89A, PUS1, TFAP4, TFR2, SMIM10, OMA1, LCA5, RFXANK, PYCR1, GLRX3, RAB40B, RFK, SSB, DAXX, CDC16, SMIM8, SARS2, BMS1, PDZD8, MRPS34, WDR12, CCDC28B, DPY30, BAG2, PTRH1, MRPL3, UNG, PAFAH1B3, CDC42BPA, SEC14L2, GTF2H3, EPHB4, TMEM69, FAHD2B, GALNT10, MMADHC, SUPT16H, ECHDC1, CDH1, GLOD4, PTGES2, HLTF, ATAD1, SGPP1, TMEM141, MRPL46, SLC33A2, COQ5, ALKBH2, NIPSNAP1, MRPL52, TIMMDC1, RPA2, TP53, NEDD4L, HSPA4, PSMG4, POLR2F, FAM178B, POLR1E, TARS2, PNPO, ATP5IF1, GCSH, ACOT13, ABCC5, ALKBH3, SCO1, BTK, MTX2, ORC4, GUF1, RPP40, CBLL1, RPAP3, BLVRB, LXN, RILP, ECI2, CLPX, CD82, SLC25A13, GAR1, TAF9, TRAP1, GTF2H5, RPP38, EEFSEC, EPCAM, AFMID, PSMG1, TTC5, DYNLRB1, NMI, SLC27A2, UTP14A, ACSM3, DIMT1, PSMD14, GADD45GIP1, MRPS2, INO80C, FLYWCH2, DES, LDB1, ACADS, POLR3GL, GSTT1, STAT5A, MYH10, P2RX5, HBS1L, NOLC1, PCTP, COX15, SLC39A3, COCH, LRPPRC, HDAC7, REXO2, LPCAT3, AIFM1, TMEM14C, SAMM50, IFT38, MSH2, GAD1, EXOSC5, SRPK1, ARMC6, SUPT20H, TMOD1, IDE, SORD, ECH1, POLRMT, PDHA1, DNAJC19, TMEM161A, MRPS35, QTRT1, PIGH, RABEPK, BCAT2, WDR59, MAP7, RUVBL1, MOGS, AKR1C1, AGL, NT5C, MRPS30, HOOK1, MRPS9, PNPLA4, TSFM, MCCC2, GBGT1, THOC6, SLC25A38, EXOSC8, EIF3J, MRPL1, METTL5, MRPS23, ACSL5, GRTP1, MRPS18B, GPR155, DNAJC17, CBR1, NDUFAF2, CBR4, THOC2, CCNG1, THG1L, GDE1, EXOSC7, RAB9A, YARS2, METTL21A, COQ9, TPGS2, MRPL50, MTIF2, BPHL, RYR3, STK25, SDHC, HAGHL, SHARPIN, TXNL1, CCDC86, APOC1, COQ3, PSTK, RPUSD3, UROD, NFIA, SCOC, MRPL19, CCDC112, NEDD4, PCYT2, AKR1C3, DDI2, TGM2, NECAB1, GATA1, CNRIP1, PPOX, HDDC3, ASL, GART, NIPSNAP3A, CLUH, DECR1, TRUB2, NBAS, GCAT, MRPS25, ALDH6A1, NDUFA8, SMIM1, EIF5B, CIAPIN1, HEBP1, MUC1, TDG, ICAM4, RMDN2, PIR, ARV1, CUTC, PCYT1B, FAM124B, DCUN1D5, SERPINE2, PPA2, GOSR2, CXADR, FBXO7, SUCLG2, PHF6, MKS1, TANC2, CWC27, ICA1, TST, CTNNBL1, ZNF146, MRPL13, ACAT1, RRP1, FHL2, PFDN6, PCID2, BCKDHB, HSPE1, TTC1, AIMP2, RRP9, GTF2A2, FN3K, STRADB, STK32C, MRPL39, TTLL12, ELOVL6, SLC27A5, NME7, MRPS31, ADH5, ISOC1, SDAD1, NAT10, REC8, CCDC25, NMNAT3, ZNF555, NDUFB6, EAPP, KCNH2, DHRS11, PKIG, CUL4A, CMBL, FSCN1, CENPV, PNMT, IFT74, G3BP1, SIGMAR1, PSMD10, DDX1, NUDT19, SDHD, MRPL40, HMGN5
